Paper: PMC12167206
Gene lists read by software from the paper's tables and supplementary files (Rummagene). Names were converted to human gene symbols, whatever the organism studied; row order is not kept.

Column: 18_2025_5754_MOESM2_ESM.docx-0-Gene_symbol
Genes (7): ISG20 RSAD2 FKBP5 ISG15 RUNX2 GAPDH IFIT2

Column: 18_2025_5754_MOESM3_ESM.docx-0-Gene_symbol
Genes (17): IGFBP2 FMO3 AOX1 PPARG LEP CFD FOXO1 APOD SORT1 TSC22D3 ZBTB16 CIDEC SUSD2 FKBP5 IGF2 NPR3 TIMP4
